Gene lists read by software from the paper's tables and supplementary files (Rummagene). Names were converted to human gene symbols, whatever the organism studied; row order is not kept.

Genes (23): CAST, CEACAM5, CSTB, EEF1A1, EEF1G, EPCAM, GNAS, H4C3, HSPA8, ITM2C, MT-CO1, MT-CO2, OLFM4, PIGR, RACK1, RPL3, RPL41, RPS21, RPS28, RPS3, SLC12A2, SPTBN1, TMSB10
Column: GCC-60-250-s002.docx-0-Official_Symbol
Caption: individual data pooled in colorectal adenoma, IMC and invasive CRC are shown in Table **S1**  Table S1 Table 1‐a Significant differential expression of each mRNA in conventional adenoma Table S1‐b Significant differential expression of each mRNA in intramucosal cancer Table S1‐c Significant differential expression of each mRNA in CRC Table S2 Frequent CNA regions in conventional adenoma, intramucosal cancer and CRC with an MSS phenotype Table S3‐a Association of expression of mRNA and copy number alteration in conventional adenoma in first cohort Table S3‐b Association of expression of mRNA and copy number alteration in intramucosal cancer in first cohort Table S3‐c Association of expression of mRNA and copy number alteration in CRC in first cohort Table S4 Association of SCNAs with expression of corresponding genes in validation cohort  Click here for additional data file

Genes (7): ARFGEF2, FABP1, GSKIP, N4BP2L2, OLFM4, SELENOH, TMX2
Column: GCC-60-250-s002.docx-1-Official_Symbol

Genes (29): ACSS2, B2M, CA1, CAB39L, CD63, CEACAM7, CNDP2, DACH1, DDX27, DEFB126, DHX35, FABP1, ITM2C, LGALS4, MAPRE1, MS4A12, MUC2, ODF1, OSBPL2, PHF20, PIGR, SEMG1, SH3BGRL3, SLC26A3, TPX2, TSPAN1, VIRMA, ZFP64, ZG16
Column: GCC-60-250-s002.docx-2-Official_Symbol

Genes (6): ARFGEF2, DDX27, MAPRE1, OLFM4, OSBPL2, PHF20
Column: GCC-60-250-s002.docx-7-Official_Symbol

Paper: PMC7898915
